Paper: PMC12011848
Source: Rummagene, which extracts columns of genes from supplementary tables. Genes are given as human symbols even where the study used another organism, and not in the table's order.

Column: Table_2.xlsx-Cardiogenic_stroke-LASSO-logistic
Genes (13): IGF2R, CXCL16, DUSP1, TLR5, NAIP, PLAUR, ABCA1, CLEC4E, MCEMP1, IL13RA1, TIMP2, IRAK3, TLR4

Column: Table_2.xlsx-Cardiogenic_stroke-boruta
Genes (13): CXCL16, TIMP2, CR1, MCEMP1, IRAK3, TLR5, IRS2, ARG1, NAIP, ABCA1, SLC11A1, CLEC4E, IL18R1

Column: Table_2.xlsx-Cardiogenic_stroke-SVM-RFE
Genes (8): TIMP2, ARG1, IRAK3, MCEMP1, ABCA1, CR1, CLEC4E, TLR5

Column: Table_2.xlsx-Cardiogenic_stroke-Merge
Genes (18): ARG1, TIMP2, MCEMP1, ABCA1, NAIP, IGF2R, IL18R1, CLEC4E, IL13RA1, CXCL16, CR1, IRAK3, SLC11A1, PLAUR, TLR4, TLR5, DUSP1, IRS2

Column: Table_2.xlsx-Ischemic_stroke-LASSO-logistic
Genes (7): ABCA1, FPR2, CXCL16, MMP9, ARG1, STAT3, HK3

Column: Table_2.xlsx-Ischemic_stroke-boruta
Genes (10): ABCA1, CLEC4E, MME, IGF2R, TLR4, IRAK3, ARG1, IRS2, FPR2, MMP9

Column: Table_2.xlsx-Ischemic_stroke-Merge
Genes (13): FPR2, IGF2R, ABCA1, IRS2, HK3, CLEC4E, IRAK3, ARG1, MMP9, CXCL16, STAT3, TLR4, MME
